Paper: PMC4137708
Gene lists read by software from the paper's tables and supplementary files (Rummagene). Names were converted to human gene symbols, whatever the organism studied; row order is not kept.

Column: msu182.nxml--Closest_Gene
Caption: sublists, we further provide information for the ten SNPs with the largest Bayes factors (**table 1**)  List of the Ten SNPs with Largest Bayes Factors for Each of the Four Factors Obtained with the HGDP Data SetCYP26A1MYOFSMC6SLC24A5EDARSLC35F3DUTRABGAP1STRBPKIF3AMYO5CMEI1PMM1DESI1XPNPEP3ZC3H7BMCHR1CSDC2SYNDIG1LINC00871MAL2SYBUMMDMEOX1NPY1RCEP128MSRAMYCBPAP
Genes (27): CSDC2 MAL2 CYP26A1 SYNDIG1 DUT MYO5C MYCBPAP SLC24A5 SLC35F3 MEOX1 CEP128 ZC3H7B NPY1R SYBU MSRA RABGAP1 MYOF STRBP MEI1 XPNPEP3 PMM1 EDAR SMC6 MMD MCHR1 DESI1 KIF3A
